Paper: PMC4980569
Gene lists read by software from the paper's tables and supplementary files (Rummagene). Names were converted to human gene symbols, whatever the organism studied; row order is not kept.

Column: baw116.nxml--Gene
Caption: p53 motifs. Thus, these 20 genes have a total of 27 p53 binding motifs (**Table 1**)  Unique sequences identified by the Nucleotide Extender programme for 27 p53 Response elements from Supplementary Table S1ATMBCL2BRCA1BRCA2COL18A1DCC-IDCC-IIDCC-IIIERBB2ESR1IGF1RKITMDM2METNF2NME1-INME1-IINRASPGRPHBTGFA-ITGFA-IIp53-Ip53-IIp53-IIIp53-IVTSG101
Genes (16): ATM BCL2 BRCA1 BRCA2 COL18A1 ERBB2 ESR1 IGF1R KIT MDM2 MET NF2 NRAS PGR PHB1 TSG101
